Paper: PMC4271347
Source: Rummagene, which extracts columns of genes from supplementary tables. Genes are given as human symbols even where the study used another organism, and not in the table's order.

Column: 13048_2014_Article_109.nxml--Unnamed_0
Caption: biomarker, up-regulation, down-regulation and over-expression. The output data set contained a qualified list of **1**  Bioinformatics-based data mining method for the identification of potential ovarian cancer biomarkersINHACDC25CNME1AKT2ANGPT2XISTKLK10KLK15KLK5KLK7SOD2
Genes (11): BRCA2, ATP7B, RBL2, ERCC1, KLK9, WFDC2, SKP2, KLK8, DNAJC15, PDGFA, KLK14

Column: 13048_2014_Article_109.nxml--Unnamed_2
Genes (8): CDC25B, HOXB7, PLK1, EZR, CLEC3B, CD247, BCHE, HMGA1

Column: 13048_2014_Article_109.nxml--Unnamed_3
Genes (10): NKX2-1, STAT3, ETS1, EPHA2, SPINK1, RAET1E, CEACAM6, CCNE1, BSG, TFF1

Column: 13048_2014_Article_109.nxml--Unnamed_4
Genes (11): CSF1, PARP1, MVP, KLK13, ASNS, TOP2A, CLDN3, COPS5, KLK11, CLDN4, EFNB1

Column: 13048_2014_Article_109.nxml--Unnamed_5; 13048_2014_Article_109.pdf-2-Unnamed_2
Genes (12): ELF1, MAGEA4, CD47, SIX5, EYA2, MUC5AC, SCGB2A1, ETV4, CCT3, ZNF217, ARID4B, REEP5

Column: 13048_2014_Article_109.nxml--Unnamed_7; 13048_2014_Article_109.pdf-2-Unnamed_4
Genes (9): IGF2BP1, IQGAP1, RHOC, TACC3, ID2, SYCP1, TRIM25, RNASE2, PTK2

Column: 13048_2014_Article_109.nxml--Unnamed_8; 13048_2014_Article_109.pdf-2-Unnamed_5
Genes (11): MSLN, IGFBP2, MLANA, HLA-G, JUP, LGALS3BP, ST14, GADD45A, AMH, CSF1R, CDC25A

Column: 13048_2014_Article_109.nxml--Unnamed_9
Genes (9): SOD2, KLK5, KLK15, NME1, AKT2, ANGPT2, INHA, KLK10, CDC25C

Column: 13048_2014_Article_109.pdf-2-Unnamed_0
Genes (12): PRSS8, BSG, CEACAM6, TFF1, RAET1E, NKX2-1, KLK6, ETS1, EPHA2, STAT3, CCNE1, SPINK1

Column: 13048_2014_Article_109.pdf-2-Unnamed_1
Genes (12): KLK13, TOP2A, EFNB1, KLK11, CLDN4, VEGFC, ASNS, CSF1, MVP, PARP1, COPS5, CLDN3

Column: 13048_2014_Article_109.pdf-2-Unnamed_6
Genes (10): SOD2, KLK10, INHA, KLK7, KLK5, CDC25C, AKT2, KLK15, NME1, ANGPT2
